Paper: PMC9886283 (part 22 of 238)
Gene lists read by software from the paper's tables and supplementary files (Rummagene). Names were converted to human gene symbols, whatever the organism studied; row order is not kept.

Column: Table1.XLSX-target_module_up_symbol-Unnamed_195
Caption: Click here for additional data file
Genes (2498): AAK1 AAMP AASDHPPT AATF ABCB1 ABCB7 ABCC4 ABCE1 ABCG1 ABCG4 ABHD10 ABHD2 ABHD5 ABHD6 ABI2 ABLIM3 ABR ACAA1 ACAD10 ACADS ACAT1 ACAT2 ACBD3 ACO1 ACO2 ACOT11 ACOT13 ACOT7 ACP6 ACSL5 ACSS3 ACTN3 ACTR10 ACTR1B ACVR1B ADA ADA2 ADAM10 ADAM11 ADAM19 ADAM30 ADAMTS1 ADAP2 ADARB2 ADAT1 ADCY8 ADCY9 ADD3 ADGRB1 ADGRB2 ADGRB3 ADGRE5 ADGRG1 ADM2 ADO ADRA2C ADRB2 ADTRP AEN AFAP1 AFDN AFF1 AFF4 AGFG1 AGL AGPAT4 AGR2 AHCY AIDA AIM2 AIMP1 AIMP2 AIRIM AK4 AK5 AKAP7 AKIP1 AKR1A1 AKR7A2 AKT1 ALDH1A1 ALDH3A1 ALDH5A1 ALDH6A1 ALDH9A1 ALG3 ALG6 ALG8 ALKBH4 ALOX5AP ALPK3 AMD1 AMDHD2 AMOT AMPD1 AMPH AMT ANAPC2 ANAPC5 ANGPTL2 ANGPTL7 ANKEF1 ANKFY1 ANKRA2 ANKRD17 ANKRD2 ANKRD46 ANO1 ANO10 ANO2 ANP32A ANP32B ANXA3 ANXA5 ANXA9 AOX1 AP3B2 AP3M2 AP4E1 AP4M1 AP4S1 AP5Z1 APBB2 APH1B APLP1 APOBEC2 APOBR APPL1 APTX AQP7 ARB2A ARC AREG ARFGAP1 ARFIP2 ARHGAP19 ARHGAP32 ARHGAP33 ARHGAP4 ARHGDIA ARHGDIG ARHGEF10L ARHGEF11 ARHGEF16 ARHGEF2 ARHGEF4 ARID3B ARID5A ARID5B ARK2N ARL1 ARL4C ARL5A ARL6IP1 ARL8B ARMCX1 ARMCX3 ARMCX4 ARNT ARPC1A ARPC1B ARPC5 ARPC5L ARPP19 ARPP21 ARRB2 ARSA ARSJ ARVCF ASAP2 ASB1 ASCC1 ASF1B ASH1L ASIC3 ASPN ASTN1 ATAD5 ATF3 ATF7IP2 ATG101 ATG13 ATOSB ATP13A1 ATP13A2 ATP13A3 ATP2B3 ATP2B4 ATP5IF1 ATP5MC1 ATP5PD ATP6AP2 ATP6V0B ATP8B2 ATR ATRAID ATRNL1 AURKB AUTS2 AVPR1A B3GALNT1 B3GALT4 B4GALT5 BACE1 BACE2 BAG4 BAG6 BAIAP3 BAK1 BANF1 BAZ1A BAZ2B BBX BCAP29 BCKDK BCL2L13 BCL2L2 BCL7B BCORL1 BDH1 BDNF BEGAIN BFAR BFSP1 BICC1 BIN1 BIN3 BIRC3 BIRC5 BLTP2 BMP2 BMP4 BMP5 BNC1 BNIP3L BRAP BRD8 BRF1 BRINP1 BRIP1 BRPF1 BRSK2 BRWD1 BST2 BTBD2 BTBD8 BTK BTN3A2 BUB1B BUB3 BUD23 BUD31 BZW1 C10orf95 C11orf58 C12orf43 C14orf93 C1GALT1C1 C1QA C1S C1orf35 C2CD5 C5 CA14 CA5B CA8 CAAP1 CAB39 CABP1 CACFD1 CACNA1A CACNA1I CACNB2 CACNG2 CALCRL CALD1 CALM3 CALU CAMK1G CAMK2B CAMK4 CAMKV CAMTA2 CAPN11 CAPN5 CAPN7 CAPZA2 CAPZB CARMIL1 CARS1 CASD1 CASP10 CASP2 CASP7 CASZ1 CAV1 CAV2 CAVIN2 CBLB CBLN1 CBS CBX3 CBX5 CBY1 CCDC106 CCDC170 CCDC177 CCDC186 CCDC25 CCDC47 CCDC59 CCDC92 CCDC93 CCL11 CCL16 CCL20 CCN4 CCNA1 CCNA2 CCNB2 CCND1 CCND2 CCND3 CCNF CCNL2 CCP110 CCR7 CCT4 CCT7 CD160 CD2BP2 CD302 CD3E CD40 CD5 CD81 CD84 CD86 CDC25B CDC27 CDC34 CDCA4 CDCP1 CDH11 CDH15 CDH16 CDH2 CDH22 CDH9 CDIP1 CDK1 CDK10 CDK17 CDK19 CDK2AP2 CDK3 CDK5R2 CDK5RAP3 CDK6 CDK9 CDKL3 CDKN1C CDKN3 CDON CDYL CEACAM1 CEBPZ CELF1 CELSR2 CEMIP2 CENPT CENPU CEP152 CEP162 CEP164 CEP295 CEP350 CEP55 CEP70 CERK CES2 CFAP44 CFAP74 CFB CFP CGREF1 CGRRF1 CHD4 CHEK2 CHFR CHGA CHGB CHKB CHMP3 CHN1 CHN2 CHORDC1 CHP1 CHPF CHST11 CHST15 CIAO3 CIAPIN1 CIITA CIRBP CISH CIT CKAP5 CKS1B CKS2 CLCN2 CLCN3 CLCN7 CLDN4 CLDN5 CLDN8 CLEC16A CLIC1 CLIC2 CLINT1 CLIP2 CLK2 CLK4 CLMN CLN6 CLN8 CLP1 CLPB CLPP CLPTM1 CLPX CLSTN3 CLTB CMC2 CMPK1 CNBP CNDP2 CNGA1 CNIH1 CNKSR1 CNNM4 CNOT7 CNOT9 CNPY3 CNR2 CNTNAP1 COA1 COA3 COA7 COASY COBL COL9A3 COMMD10 COMMD9 COPS2 COPS3 COPS4 COPZ1 COQ10B COQ2 COQ7 COQ8A COQ9 CORT COX4I1 COX5A COX6A1 COX6B1 COXFA4L2 CPA3 CPEB1 CPOX CPQ CPSF4 CPTP CPVL CRB1 CREM CRHR1 CRIP1 CRISP2 CRTC1 CRY1 CRYBG3 CRYL1 CRYZ CSF2RA CSF2RB CSGALNACT1 CSNK1A1 CSNK1G2 CST3 CSTA CTNNA1 CTNNAL1 CTPS1 CTPS2 CTR9 CTSW CUL1 CUTC CUX1 CX3CL1 CXCL1 CXCR4 CYB561 CYB561D2 CYCS CYP2C18 CYP2D6 CYP4F11 CYP4F12 CYP7A1 DAGLA DAPK2 DAXX DBF4 DCAF1 DCAF4 DCBLD2 DCK DCLRE1A DCPS DCTD DCTN1 DCUN1D2 DCX DCXR DDB2 DDIT3 DDIT4 DDR1 DDRGK1 DDX18 DDX24 DDX39A DDX42 DDX46 DDX50 DDX54 DDX56 DDX60 DECR1 DEDD DEK DELE1 DENND1A DENND1C DENND2D DENND4A DENND4C DENR DEPP1 DERA DFFA DFFB DGAT1 DGCR2 DGKA DGKG DGKI DHCR24 DHCR7 DHX15 DHX16 DHX57 DIO1 DIO3 DIPK2B DIRAS2 DKC1 DLG2 DLG3 DLK1 DLX5 DMAC2L DMPK DMTF1 DNAAF2 DNAH6 DNAJA1 DNAJB1 DNAJB2 DNAJB5 DNAJC10 DNAJC12 DNAJC24 DNAJC28 DNALI1 DNASE2 DNM1L DNMT3B DNPEP DOC2A DOCK3 DOCK4 DOCK5 DOHH DOK2 DONSON DOP1A DOP1B DPF1 DPF2 DPP3 DPP4 DRG2 DSC1 DTNA DTYMK DUSP10 DUSP14 DUSP22 DUSP4 DUSP8 DUT DXO DYNC1H1 DYNC1LI1 DYRK1B DYRK2 DYRK3 DZIP1 E2F2 E2F4 E2F5 E4F1 EBAG9 EBNA1BP2 EBP ECH1 ECHS1 ECI1 ECI2 ECT2 EDEM2 EDEM3 EDF1 EDIL3 EDNRA EDNRB EEF1A1 EEF1AKMT3 EEF1D EEF1E1 EFCAB14 EFCC1 EFNA1 EFNB3 EFR3A EFS EGF EGFR EHBP1 EHD1 EHD3 EHD4 EIF2S2 EIF3F EIF3I EIF4A1 EIF4A3 EIF4E EIF4EBP1 EIF4G3 ELF4 ELL2 ELMO1 ELOB ELOC EMC7 EMC8 EMCN EMD EML1 EMSY ENO1 ENOPH1 ENTPD7 ENTREP2 EP300 EPB41L1 EPHA2 EPHB1 EPN2 EPS15 EPS15L1 EPS8 ERAL1 ERAP1 ERAP2 ERBB3 ERCC3 ERGIC3 ERH ERICH1 ERMAP ERMP1 ERN1 ERP44 ESD ESM1 ESRP1 ESRRG ESYT1 ETF1 ETS2 ETV6 ETV7 EVL EXOSC7 EXTL1 EYA3 EYA4 EZH1 EZH2 FABP5 FABP7 FADS1 FADS3 FAM149B1 FAM162A FAM184A FAM193A FAM20B FAM216A FAM53C FARP1 FAS FASTKD5 FAT2 FBXL14 FBXL4 FBXO11 FBXO2 FBXO38 FBXO5 FCER1G FEM1B FEM1C FEN1 FFAR3 FGD1 FGF14 FGF5 FGFR2 FGFR3 FHL2 FHOD1 FIBP FICD FIG4 FKBP3 FKBP5 FKBPL FLII FLOT2 FLT1 FMNL1 FNDC4 FOLR3 FOXF2 FOXN1 FOXN2 FPGS FPR3 FRAT1 FRAT2 FRG1 FRK FRMD4B FRMPD4 FRS3 FRYL FSD1 FTH1 FTL FUT1 FUZ FXR2 FXYD7 FZD1 G3BP1 G3BP2 GABBR1 GABBR2 GABPA GABRA3 GABRA4 GABRB3 GABRD GABRG3 GAD2 GADD45A GADD45B GAGE1 GALC GALNT1 GALNT12 GALNT7 GAMT GAN GAR1 GART GAS2L1 GATD3 GCHFR GCK GCLC GDAP1L1 GDAP2 GDF10 GEM GEMIN2 GFAP GFPT1 GFUS GGCX GIMAP6 GINS2 GJA5 GLB1 GLI2 GLI3 GLRX3 GLT8D1 GLT8D2 GLUL GM2A GMFB GMFG GMPPA GNA14 GNA15 GNAI1 GNAZ GNB5 GNE GNG13 GNL3L GNPDA1 GNS GOLGA5 GOLM1 GOLPH3 GOLPH3L GOLT1B GP5 GPATCH2L GPATCH3 GPC1 GPC5 GPD1L GPKOW GPLD1 GPN1 GPN2 GPNMB GPR132 GPR135 GPR137 GPR157 GPR3 GPR63 GPT GPX1 GPX2 GRAMD1C GRAMD4 GRAP2 GRB10 GRIK4 GRIN1 GRK3 GRK4 GRK5 GRM1 GRM5 GRP GRSF1 GSPT2 GSTM4 GSTZ1 GTF2H5 GTF3C3 GTPBP4 GTPBP8 GUF1 GYG1 GYS2 GZMK H1-10 H2AC13 H2AC25 H2BC11 H2BC21 H2BC5 H2BC9 H6PD HABP4 HAL HAS1 HAX1 HBB HBP1 HCCS HCFC2 HDAC5 HECTD3 HEMK1 HEPH HERC5 HERC6 HES2 HEXB HGD HHEX HIF3A HINFP HIPK2 HJURP HK1 HLA-DMA HLA-DOB HLA-DPA1 HLA-DRB1 HMGA2 HMGB1 HMGB2 HMGCR HMGN1 HMOX1 HNRNPA1 HNRNPA2B1 HNRNPAB HNRNPF HNRNPK HNRNPR HNRNPU HNRNPUL1 HOMER3 HOPX HOXA1 HOXA11 HOXA3 HOXA6 HOXA7 HOXB7 HOXC4 HOXC5 HOXC6 HPCA HPN HPRT1 HRH3 HS3ST2 HSD11B1 HSD11B2 HSD17B14 HSD17B7 HSP90B1 HSPA14 HSPA1L HSPA6 HSPB3 HSPB8 HTR2B HTRA1 HYI IARS1 ICA1 ICAM3 ICAM4 ICAM5 ID2 IDI1 IDUA IER3 IER5 IFI6 IFIH1 IFITM2 IFNAR1 IFNGR2 IFT140 IFT25 IFT74 IGF1R IGF2BP2 IGF2BP3 IGHMBP2 IGSF6 IGSF9B IKBKB IKZF1 IKZF2 IL10RA IL13RA1 IL16 IL1B IL36R IL36RN IL6 IL6ST ILRUN IMPA2 IMPDH1 IMPDH2 INAVA INF2 INKA2 INPP4B INPP5B INSIG1 INTS1 INTS12 IPO5 IQGAP2 IQSEC2 IQSEC3 IRAG2 IRF1 IRF2BP1 IRF7 IRF9 IRX4 ISG15 ISG20L2 ISOC1 IST1 ITCH ITGA1 ITGAE ITGB1BP1 ITGB1BP2 ITGB7 ITPKA IVL JADE1 JADE2 JAM3 JCAD JHY JPT1 JUN KANK2 KAT5 KAT6A KAT6B KAT7 KCNC1 KCNC4 KCND1 KCNE4 KCNIP2 KCNJ10 KCNJ2 KCNJ4 KCNJ6 KCNJ9 KCNK10 KCNMB1 KCNQ2 KCTD12 KCTD15 KCTD17 KCTD2 KCTD20 KDELR1 KDELR2 KDELR3 KDM3A KDM4B KDM4C KDM4D KDM5A KDM5B KDM6B KDM7A KDSR KEAP1 KERA KHDRBS1 KHDRBS2 KHSRP KIAA0040 KIAA0319 KIAA0319L KIAA0753 KIF11 KIF15 KIF2C KIF3B KIF5B KIF5C KIT KLC1 KLC2 KLF5 KLF8 KLF9 KLHDC4 KLHL26 KLHL9 KLRD1 KMT5B KPNA1 KPNB1 KRT18 KRT32 KRT6A KRT7 KRT9 KTN1 L3MBTL1 LAGE3 LAMB2 LAMB3 LAMTOR2 LAMTOR3 LANCL1 LAPTM4B LARP1 LARP4 LCMT1 LCOR LDAF1 LDAH LDHA LDLRAD4 LEMD3 LEP LEPR LETMD1 LFNG LGALS3 LGALS8 LHFPL6 LIAS LIF LIG1 LIG4 LILRA5 LIMA1 LIMK2 LIMS1 LIN37 LIN7B LIPG LLGL1 LMBR1L LMBRD1 LMNB1 LMO2 LMO3 LMOD1 LNPEP LONRF3 LPAR1 LPAR2 LPCAT4 LPL LPP LRFN3 LRP12 LRP2 LRP2BP LRP5 LRPAP1 LRRC14 LRRC17 LRRC23 LRRC32 LRRC36 LRRN2 LRRTM4 LSM12 LSM2 LSM3 LSM4 LSM5 LSM6 LSM8 LTA4H LTBP3 LUC7L3 LY6G6C LY86 LYN MACIR MAD2L1 MAD2L1BP MAFF MAFG MAGED1 MAGED2 MAGEL2 MAGI2 MAGOH MAK MAK16 MAL MALL MAML1 MAMLD1 MAN1C1 MAN2B1 MAN2B2 MAN2C1 MAP1LC3B MAP2K1 MAP2K2 MAP2K7 MAP3K10 MAP3K3 MAP3K7 MAP3K7CL MAP4K1 MAP4K4 MAPK13 MAPK1IP1L MAPK6 MAPK8 MAPK8IP1 MAPK8IP2 MAPK9 MAPKAPK5 MARCKS MARCKSL1 MARK1 MAST2 MAT2A MBNL1 MBOAT7 MBTD1 MBTPS2 MC4R MCC MCM5 MCM9 MCPH1 MCTS1 MCUR1 MDC1 ME1 ME2 ME3 MEAF6 MED1 MED17 MED25 MED28 MED6 MEF2C MEGF8 MELK METAP1 METTL16 METTL4 MFAP3 MFAP3L MFSD1 MGAT3 MGMT MICA MICALL1 MICU2 MID2 MIER2 MIIP MILR1 MIOS MIPEP MIS18A MKI67 MKKS MKLN1 MKNK2 MKRN2 MKS1 MLLT11 MLX MMACHC MMP1 MMP14 MMP17 MMP9 MN1 MNDA MOCS1 MOCS3 MOK MON1B MORF4L1 MORF4L2 MOSPD2 MOSPD3 MPP2 MPZL2 MR1 MRPL16 MRPL18 MRPL2 MRPL3 MRPL44 MRPS10 MRPS16 MRPS2 MRPS34 MRPS7 MS4A2 MSH2 MSH6 MSRA MTERF1 MTERF3 MTFR1 MTHFD1 MTMR11 MTMR14 MTNAP1 MTOR MTPAP MTR MX1 MXD1 MXRA5 MXRA8 MYBPH MYC MYCBP2 MYCT1 MYH14 MYL12A MYL6B MYNN MYO19 MYOC MYOM2 N4BP2L1 NAA16 NAAA NAB1 NABP2 NACA NACAD NAE1 NAGK NAGLU NALF2 NANS NAP1L1 NAP1L4 NAV3 NBL1 NBPF10 NCALD NCAPG2 NCF2 NCOA1 NCOA4 NCOA6 NCR3 NDC1 NDOR1 NDRG3 NDUFA1 NDUFA8 NDUFAF1 NDUFB6 NDUFS2 NDUFS4 NDUFS8 NDUFV2 NECAB2 NECTIN1 NEK11 NEK7 NENF NEU3 NEUROD2 NEUROD6 NFATC2IP NFATC4 NFIB NFKB2 NFKBIB NFKBIE NFS1 NFU1 NGF NHLH1 NHLH2 NIPA2 NIPAL2 NIPSNAP3B NIT1 NIT2 NKAPD1 NKX3-1 NLE1 NME4 NME7 NMRK1 NMT1 NNAT NOAZFP NOD1 NOL6 NONO NOP53 NOTCH1 NOTCH4 NOVA1 NPC1 NPC2 NPEPPS NPIPB3 NPM1 NPTN NPY NR1H2 NR1H3 NR2F2 NR4A2 NR5A2 NRDE2 NRIP3 NRL NRN1 NRSN2 NRTN NRXN1 NSD3 NSMAF NSMF NT5DC2 NT5DC3 NT5M NTF3 NTRK2 NUBP2 NUCKS1 NUCLEOLIN NUDT1 NUDT13 NUDT9 NUP133 NUP155 NUP188 NUP205 NUP42 NUP54 NUP62 NXPH3 NXT2 OAT ODR4 OFD1 OIP5 OMD OPCML OPTN OR10H3 OR12D2 ORAI2 ORC2 ORC3 ORMDL2 OSBP OSBP2 OSBPL8 OSER1 OSGIN1 OVOL1 OXSM P2RY13 P4HTM PA2G4 PACC1 PACSIN3 PAFAH1B1 PAICS PALM PAMR1 PARD3 PARN PARP1 PARP11 PARP12 PARP3 PATZ1 PAX6 PAX8 PBRM1 PBX3 PBXIP1 PCBD1 PCBP2 PCBP3 PCCB PCDH1 PCDH8 PCDHA9 PCDHB12 PCDHB3 PCK2 PCM1 PCNX1 PCOLCE2 PCYOX1L PCYT1B PDE1B PDE3A PDE4A PDE4DIP PDE6D PDGFA PDGFB PDHB PDIA2 PDIA5 PDSS1 PDZD7 PDZD8 PELI1 PEMT PEX1 PEX11A PEX3 PEX6 PFDN2 PFKL PGAM1 PGAP1 PGLYRP4 PGM1 PGRMC2 PHB1 PHF11 PHF20L1 PHF24 PHKG1 PHKG2 PHLDA2 PHLDA3 PHTF1 PHTF2 PHYHIP PI4K2A PI4KA PIDD1 PIGB PIGF PIGN PIGR PIK3C2B PIK3C3 PIK3CA PIK3R3 PIM2 PINK1 PIP4K2B PIP5K1C PITPNB PITRM1 PLA2G5 PLAGL1 PLAGL2 PLAT PLAUR PLCL1 PLCXD1 PLD1 PLEK PLEKHB2 PLEKHH3 PLEKHM2 PLEKHO1 PLIN3 PLK2 PLPP3 PLPPR4 PLS1 PLS3 PLSCR3 PLSCR4 PLVAP PLXNA1 PMEPA1 PMPCA PMPCB PNKP PNMA1 PNN PNP PNPLA4 POFUT1 POFUT2 POGLUT1 POLA2 POLD4 POLDIP2 POLE2 POLL POLR1C POLR1F POLR2B POLR2D POLR2F POLR2G POLR2L POLR3C POLR3F POM121 POMP POP1 POP4 POR POU3F1 POU6F1 PPARA PPARD PPAT PPFIA2 PPFIA3 PPFIBP1 PPIA PPIB PPID PPIH PPIL2 PPM1A PPM1G PPM1H PPOX PPP1CA PPP1CC PPP1R13B PPP1R37 PPP1R3C PPP1R8 PPP2CB PPP2R1A PPP6R3 PPWD1 PRAF2 PRAMEF10 PRC1 PRCC PRDM13 PRDM4 PRDX1 PRELID3A PRELID3B PRIM1 PRIM2 PRKAA2 PRKAG1 PRKAG2 PRKAR1B PRKCD PRKCG PRKCH PRKCI PRKCQ PRKCZ PRKG1 PRKN PRKRA PRKX PRMT1 PRMT2 PRMT3 PRMT5 PRP4K PRPF18 PRPF19 PRPF4 PRPS2 PRPSAP2 PRR15L PRR36 PRR7 PRRG4 PRSS16 PRSS22 PSAP PSAT1 PSG2 PSIP1 PSMA4 PSMB3 PSMB4 PSMB6 PSMC2 PSMC4 PSMC6 PSMD12 PSMD5 PSMD7 PSMD8 PSMD9 PSME3 PSMF1 PSMG2 PTCD2 PTCH2 PTGES PTGES2 PTGES3 PTGIR PTGS1 PTGS2 PTK2 PTK2B PTP4A2 PTPN1 PTPN13 PTPN14 PTPN21 PTPRC PTPRH PTPRO PTPRT PTPRU PTPRZ1 PTTG1 PUM1 PUM2 PVR PXDC1 PXMP2 PXMP4 PYCR1 QPCT QRICH1 QSOX1 R3HDM2 R3HDM4 RAB11A RAB11FIP1 RAB11FIP2 RAB11FIP5 RAB33A RAB33B RAB36 RAB3GAP2 RAB4A RAB9A RABEP2 RABGGTB RAC2 RACK1 RAD51 RADX RAI14 RALBP1 RALYL RAP1GAP2 RAP2C RAPGEF3 RAPGEF4 RAPSN RARB RARRES2 RASA1 RASGRP1 RASL10A RASSF7 RASSF8 RB1CC1 RBBP4 RBBP7 RBM14 RBM19 RBM23 RBM26 RBM28 RBM3 RBM38 RBM39 RBM41 RBM47 RBMS1 RCC1 RCN2 RCN3 RDH11 RDH5 REM1 REPIN1 RERGL REST RETREG2 RETREG3 RFC1 RFK RFPL2 RGCC RGS17 RGS19 RGS4 RHEB RHOA RHOQ RHOT1 RHOT2 RIMBP2 RIMS2 RIN2 RIT2 RLF RMI1 RMND1 RNASEH2A RNASEL RNASET2 RNF11 RNF115 RNF125 RNF130 RNF216 RNF4 RNF6 RNFT1 RNMT RNPEPL1 RNPS1 ROBO4 ROM1 ROR2 RPA3 RPE RPL11 RPL13A RPL15 RPL17 RPL24 RPL26L1 RPL31 RPL32 RPL36AL RPL37A RPL5 RPL6 RPL7A RPL8 RPLP1 RPP30 RPS15A RPS23 RPS25 RPS27 RPS27A RPS27L RPS3A RPS6KA1 RPS6KA3 RPS6KB1 RPUSD2 RRAGD RRM1 RRP9 RSF1 RSPH14 RSRC2 RSU1 RTCB RTF1 RTRAF RUBCN RUNDC3A RUSC1 RUVBL1 RUVBL2 RWDD2A RWDD2B RYR2 S100A13 S100A3 SAC3D1 SACS SAFB SAMD4B SAP18 SAT1 SATB1 SAXO6 SBNO1 SBSPON SCAF8 SCAP SCARF1 SCCPDH SCN1A SCN1B SCN2B SCN4A SCN8A SCNN1A SCP2 SCRN3 SCYL3 SDC4 SDHB SDHD SEC11A SEC13 SEC23A SEC61A1 SEC61A2 SEC61B SECISBP2L SELE SELENOT SELL SEMA3C SEMA4D SEMA6B SEPHS1 SERF2 SERGEF SERINC1 SERP1 SERPINA1 SERPINB13 SERPINE2 SETD3 SEZ6L SEZ6L2 SF3B1 SF3B2 SF3B5 SFPQ SGCB SGCD SH3BGR SH3GL3 SH3GLB1 SH3TC1 SHANK2 SHC1 SHCBP1 SHOC2 SIAH2 SIGLEC8 SIGMAR1 SIL1 SIPA1 SIPA1L3 SIRPA SIRT4 SKIC8 SLAMF8 SLC11A1 SLC12A7 SLC12A8 SLC13A3 SLC14A1 SLC14A2 SLC15A3 SLC17A5 SLC19A2 SLC22A5 SLC24A3 SLC25A1 SLC25A12 SLC25A22 SLC25A23 SLC25A36 SLC25A38 SLC27A2 SLC27A3 SLC27A6 SLC28A3 SLC30A5 SLC34A2 SLC35A2 SLC35A3 SLC35B1 SLC35E2B SLC35F6 SLC36A1 SLC38A10 SLC46A3 SLC4A1AP SLC4A2 SLC4A3 SLC4A8 SLC52A1 SLC61A1 SLC6A9 SLC7A1 SLC7A4 SLC8A1 SLC8A2 SLC8B1 SLC9A5 SLC9A7 SLC9A8 SLCO3A1 SLIRP SLIT2 SLITRK3 SMAD4 SMAP1 SMARCC1 SMARCD2 SMARCE1 SMC4 SMG1 SMG5 SMG9 SMIM7 SMS SNAI2 SNAP25 SNCAIP SNCB SNCG SNRK SNRPA SNRPD1 SNRPF SNTB2 SNUPN SNX10 SNX11 SNX17 SNX27 SNX3 SNX6 SOAT1 SOCS2 SOCS6 SORBS3 SORCS3 SOWAHC SOX13 SOX15 SOX18 SOX2 SP110 SPACA9 SPAG4 SPAG9 SPARC SPC25 SPCS1 SPEG SPG21 SPHK1 SPOP SPP1 SPR SPRED2 SPRING1 SPRY2 SPRY4 SPRYD7 SPSB3 SPTBN1 SPTBN2 SPTLC2 SQLE SQSTM1 SREBF1 SREBF2 SRGAP3 SRM SRP14 SRP9 SRPK1 SRPK2 SRPRB SRR SRRM1 SRRT SRSF3 SRSF7 SS18L2 SSBP1 SSH3 SSRP1 ST3GAL1 ST6GALNAC2 ST8SIA1 ST8SIA3 ST8SIA4 STAC STAG1 STAG2 STAP2 STAT3 STC1 STEAP1 STEEP1 STIM1 STIMATE STK17B STK25 STK4 STOM STX10 STX4 STX7 STXBP1 STYK1 STYXL1 SUGP1 SULF1 SULT1A2 SULT4A1 SUN1 SUN2 SUPT16H SUPT3H SUPT7L SUSD4 SUV39H1 SV2A SWAP70 SYK SYN1 SYNCRIP SYNGR1 SYNGR2 SYNGR3 SYNJ1 SYNPO SYP SYT17 SYT5 TAC3 TACC3 TACSTD2 TAF1 TAF10 TAF1A TAF1C TARS1 TAS2R16 TBC1D12 TBC1D17 TBC1D30 TBC1D31 TBC1D8B TBCC TBL3 TBP TBPL1 TBX1 TBX21 TBX5 TBX6 TBXA2R TCERG1 TCF12 TCF3 TCF7L1 TCF7L2 TCN1 TCP1 TCTA TCTN1 TDG TDP1 TEAD4 TECR TEDC2 TEF TEFM TEK TEKT2 TERF2IP TERT TESK2 TEX261 TF TFAM TFAP2A TFAP2C TFAP4 TFDP2 TFE3 TFG TGFB2 TGFB3 TGFBR2 TGIF2 TGM3 THAP10 THAP12 THBS2 THBS3 THOC2 THTPA TIAL1 TIAM1 TICAM1 TIMCC TIMM13 TIMM17A TIMM50 TIMM8A TIMP2 TINAGL1 TINF2 TIPIN TJAP1 TK1 TLE3 TLK2 TLN1 TLN2 TLR5 TLR7 TM4SF1 TM4SF5 TM6SF1 TM7SF2 TM9SF2 TMBIM1 TMCC2 TMCO1 TMED1 TMED2 TMEFF1 TMEM109 TMEM11 TMEM131 TMEM144 TMEM184C TMEM187 TMEM204 TMEM259 TMEM268 TMEM33 TMEM35A TMEM39A TMEM50B TMEM53 TMEM59 TMEM63A TMEM80 TMEM97 TMEM9B TMLHE TNFAIP1 TNFRSF10B TNFRSF4 TNFSF15 TNK1 TNNI3 TNRC6B TNS2 TOB1 TOM1L2 TOR1AIP1 TOR3A TP53 TP53I3 TPD52L1 TPMT TPP1 TPPP TPPP3 TPRA1 TPRKB TPSB2 TPX2 TRADD TRAF3 TRAF3IP3 TRAF6 TRAIP TRAK2 TRAM2 TRAPPC10 TRAPPC13 TRAPPC9 TRHDE TRIB1 TRIB2 TRIM13 TRIM14 TRIM2 TRIM21 TRIM28 TRIM45 TRIM62 TRIM9 TRIP11 TRIP12 TRIP6 TRMO TRMT2A TRMT2B TRMT61A TRMU TRO TROAP TRPC6 TRPM2 TRPS1 TRPV2 TRPV4 TSC22D2 TSC22D3 TSEN2 TSLIG3A TSNAXIP1 TSPAN1 TSPAN12 TSPAN3 TSPAN6 TSPAN8 TSPYL1 TTC31 TTLL1 TTLL4 TUBB TUBD1 TUBGCP3 TUT1 TUT7 TXLNA TXN TXNL4A U2AF2 UBA2 UBA7 UBAC1 UBAP1 UBE2A UBE2G1 UBE2J1 UBE3C UBIAD1 UBL3 UBP1 UBR2 UBR7 UBTF UBXN1 UBXN4 UCK2 UFD1 UFM1 UGP2 UMPS UNC119B UNC13A UNC5B UNC5C UNC93B1 UPF3A UPK1A UQCRC2 URM1 USB1 USP1 USP12 USP13 USP20 USP34 USP39 USP46 USP48 USP49 USP6NL USP7 VANGL1 VAPB VARS1 VAT1 VAV3 VBP1 VDAC2 VIL1 VPS13B VPS13C VPS33A VPS37B VPS41 VPS9D1 VSIG4 VSNL1 WASHC3 WBP11 WBP2 WBP4 WDR12 WDR19 WDR4 WDR43 WDR45 WDR46 WDR55 WDR7 WDR70 WDR82 WDTC1 WHR1 WIF1 WNT7A WWOX XBP1 XDH XPC XPNPEP1 XPNPEP3 XPO6 XPO7 XRCC5 YARS1 YBX1 YIPF3 YJU2B YRDC YTHDF1 YTHDF2 YWHAB ZBED2 ZBTB1 ZBTB16 ZBTB18 ZBTB22 ZBTB25 ZBTB3 ZBTB39 ZBTB43 ZBTB6 ZBTB7B ZC3H3 ZCCHC14 ZCCHC4 ZDHHC13 ZEB1 ZER1 ZFP2 ZFPL1 ZKSCAN7 ZMAT3 ZMYM1 ZNF10 ZNF132 ZNF146 ZNF16 ZNF215 ZNF222 ZNF226 ZNF227 ZNF232 ZNF235 ZNF236 ZNF239 ZNF24 ZNF253 ZNF273 ZNF274 ZNF276 ZNF318 ZNF331 ZNF33B ZNF343 ZNF350 ZNF385D ZNF391 ZNF415 ZNF419 ZNF426 ZNF430 ZNF44 ZNF451 ZNF460 ZNF467 ZNF516 ZNF529 ZNF562 ZNF574 ZNF586 ZNF609 ZNF623 ZNF668 ZNF688 ZNF7 ZNF74 ZNF75D ZNF771 ZNF821 ZNF839 ZNHIT1 ZNHIT3 ZSWIM8 ZW10 ZWILCH
